Paper: PMC10787194
Gene lists read by software from the paper's tables and supplementary files (Rummagene). Names were converted to human gene symbols, whatever the organism studied; row order is not kept.

Column: mmc7.xlsx-Table_S5_Gene-TCGA_associations-Table_S5_Gene-TCGA_associations
Caption: Supplementary Table S5
Genes (20): AHNAK2, AKAP9, ANKRD11, BEND3, BPTF, CDYL, CENPF, DST, FAT1, FAT4, HIVEP1, KANK1, MACF1, MAP1A, MKI67, PEAK1, PLEC, SPEN, TRPS1, ZFHX3
